Paper: PMC11034943
Source: Rummagene, which extracts columns of genes from supplementary tables. Genes are given as human symbols even where the study used another organism, and not in the table's order.

Column: elife-93019-supp1.xlsx-Supplementary_File_1d-Gene_refGene
Genes (39): ASXL1, BCOR, BCORL1, CEBPA, CSF3R, CTCF, DNMT3A, ETV6, EZH2, FLT3, GATA2, IDH1, IDH2, IKZF1, JAK2, JAK3, KDM6A, KIT, KMT2A, KMT2D, KRAS, MPL, NF1, NPM1, NRAS, PHF6, PTEN, PTPN11, RAD21, RUNX1, SETBP1, SETD2, SF3B1, SMC3, SRSF2, STAG2, TET2, TP53, WT1
